Paper: PMC10349864
Gene lists read by software from the paper's tables and supplementary files (Rummagene). Names were converted to human gene symbols, whatever the organism studied; row order is not kept.

Column: 42003_2023_5113_MOESM2_ESM.pdf-5-Protein_gene_symbol
Caption: of several complex neurodegenerative diseases suggest that the immune system is involved in disease development4,7–**1**  Supplementary Information
Genes (11): PLCG2, FCGR2A, CR1, BST1, TREM2, APOC1, CNTN2, APOE, BIN1, C2, ATF6B

Column: 42003_2023_5113_MOESM4_ESM.xlsx-Supplementary_Data_2-Significant_results_FDR_0_01_of_regional_genetic_correlations_between_sc-eQTLs_and_diseases_tested_in_the_present_study
Caption: between neurodegenerative and immune-mediated diseases. One such example was a genomic locus on chromosome **1**  Supplementary Data 1-6
Genes (135): EAF2, HLA-DQA1, HEATR3, BSG, HLA-DQB1, HLA-DRB1, SANBR, CCDC122, HLA-DQB2, POLM, SAMSN1, RAB29, SYNGR1, SLC25A29, RPL27A, CRHR1, ERAP2, DSP, TSLIG3B, BRD7, CD81, IFITM3, RGS1, SSBP4, SCIMP, MAST3, CTSS, HELZ2, FCRL3, GSDMA, EDN3, H1-3, SLC41A3, GPX4, SCAMP3, AK5, SLC25A1, ICAM4, STMN3, MGMT, CDC42SE2, HMBOX1, TMEM50B, MPHOSPH9, CD86, IL18R1, NDFIP1, KTN1, RPS18, CES1, BTN3A2, HLA-DRB5, FCER1G, RRP7A, HLA-B, RNASEH2C, RGS14, CCDC167, MAL, IRF1, PRKCB, UBE2L3, PPDPF, CYP2D6, HLA-DPA1, WASHC2A, TAF6, ADCY7, FADS2, CCZ1B, SMDT1, ARSA, IRF3, CFD, HLA-G, NUTF2, ST6GALNAC1, LGALS2, TNFRSF14, CNN2, TYMP, ZFP57, FOXN2, EMB, RBM26, PKIA, AIF1, TMEM258, CLEC2D, NDUFAF8, MPV17L2, WBP1L, AHI1, RNASET2, BORCS7, ZC2HC1A, PWWP2A, EEF1AKMT3, HLA-DQA2, PPM1M, TUFM, CD37, FNBP4, HLA-A, BIN1, SFT2D1, KRTCAP3, PGS1, RPS5, YBEY, PDGFB, SLC15A2, ELP5, LAMB1, PTGIR, RPL36AL, PARK7, MBOAT1, SPECC1, SPCS1, AKAP8, IFITM2, GNG8, ORMDL3, PLEK, HLA-C, SLC12A5, SPINK2, MAD1L1, SLC2A14, PIM3, RPL3, NME4, REL, SCFD1

Column: 42003_2023_5113_MOESM4_ESM.xlsx-Supplementary_Data_2-Unnamed_1
Caption: between neurodegenerative and immune-mediated diseases. One such example was a genomic locus on chromosome **1**  Supplementary Data 1-6
Genes (123): PTGIR, BTN3A2, TYMP, SPECC1, AIF1, IFITM2, TMEM50B, ZFP57, IRF1, IRF3, MPV17L2, LAMB1, PGS1, AK5, PPM1M, MGMT, NDUFAF8, SANBR, ERAP2, POLM, FADS2, ELP5, SLC15A2, RAB29, EAF2, NME4, BRD7, MAL, NUTF2, WBP1L, PRKCB, GNG8, SAMSN1, TMEM258, H1-3, RGS1, ST6GALNAC1, GSDMA, MBOAT1, EEF1AKMT3, TUFM, RRP7A, IFITM3, HELZ2, ARSA, MPHOSPH9, CDC42SE2, RBM26, ADCY7, FCRL3, TNFRSF14, SLC25A1, ORMDL3, FOXN2, SCIMP, MAST3, NDFIP1, RGS14, SSBP4, MAD1L1, TSLIG3B, HEATR3, AHI1, CFD, CES1, SMDT1, CYP2D6, SLC25A29, FCER1G, GPX4, AKAP8, BSG, DSP, PWWP2A, REL, PLEK, PDGFB, CNN2, UBE2L3, CCDC122, CTSS, PIM3, EMB, SLC41A3, LGALS2, RPS5, SPCS1, FNBP4, ICAM4, RPL3, SYNGR1, HMBOX1, RPS18, CD37, KRTCAP3, SLC12A5, CLEC2D, YBEY, PKIA, SCAMP3, ZC2HC1A, RNASET2, BIN1, SCFD1, SPINK2, TAF6, BORCS7, SFT2D1, KTN1, PPDPF, PARK7, EDN3, SLC2A14, RNASEH2C, CCZ1B, RPL36AL, STMN3, CD86, CRHR1, RPL27A, CD81, IL18R1, CCDC167

Column: 42003_2023_5113_MOESM4_ESM.xlsx-Supplementary_Data_3-Unnamed_3
Caption: between neurodegenerative and immune-mediated diseases. One such example was a genomic locus on chromosome **1**  Supplementary Data 1-6
Genes (43): CLEC2D, FNBP4, RGS1, PTGIR, IRF3, UBE2L3, SCIMP, EMB, FOXN2, ORMDL3, RGS14, FCRL3, TUFM, IFITM3, PIM3, H1-3, CD37, MPV17L2, PPM1M, TNFRSF14, TMEM258, EAF2, AKAP8, RNASEH2C, EEF1AKMT3, PLEK, EDN3, NUTF2, ERAP2, CTSS, LAMB1, SCAMP3, MAD1L1, GNG8, ZC2HC1A, SYNGR1, SMDT1, RAB29, TYMP, BRD7, IFITM2, AHI1, ARSA

Column: 42003_2023_5113_MOESM4_ESM.xlsx-Supplementary_Data_5-Significant_results_FDR_0_01_of_regional_genetic_correlations_between_pQTLs_and_diseases_tested_in_the_present_study; 42003_2023_5113_MOESM4_ESM.xlsx-Supplementary_Data_5-Unnamed_1
Caption: between neurodegenerative and immune-mediated diseases. One such example was a genomic locus on chromosome **1**  Supplementary Data 1-6
Genes (156): BTN3A1, FCRL3, PILRA, UNC5C, SNTB1, IL12B, MAN2B2, KYNU, CPB1, TREML2, CFB, CNRIP1, SERPINA9, PIP4K2A, AZGP1, NMRAL1, CR1, PLXNB2, CLPS, CLEC3B, CDNF, B3GNT2, ESM1, ACP6, IL23R, GCKR, DTD2, FCGR2B, TNFRSF1A, SIGLEC12, CNTN2, HP, CDON, SNX8, ENPP5, NSFL1C, ARHGEF25, PCBD1, C2, IRF3, SERPING1, APOC1, CHGA, ADA2, IL1R1, GPX1, WFDC1, COLEC11, APOE, IL18R1, AKR1C4, ESAM, ATF6B, TNFRSF6B, HINT1, FCN1, ICAM5, TREM2, MST1, FCN2, PRKCB, ITIH4, CDCP1, CCN5, CAB39, C7, SIGLEC9, CBR3, MMP10, IGLON5, GPC1, STAT3, CFH, RAB1A, CRK, CTSB, MAPK3, ST6GALNAC6, EFNB2, HGFAC, BTN3A3, A4GALT, ITPA, SELPLG, BIN1, ICAM1, ARL3, MXRA7, FCGR2A, ATRN, NCR3, TEC, CACNA2D3, SERPINA11, AIF1, FCGR3A, CD48, MMP9, FCGR3B, NEGR1, ANXA11, CLIC1, IL33R, CADM1, ARRB1, ANG, SIGLEC15, VWC2, NQO1, GOLM1, RNASE4, COL18A1, IL27RA, PGLYRP2, SCARA5, ERAP2, PIGR, ITIH3, HAPLN4, CCDC126, COL11A2, TEK, CTSH, MDK, PLEK, UNC5D, NCAM1, HRG, GDI2, IL5RA, CR2, TESC, MICB, SMPD1, AGER, OAF, MICA, KLRB1, GPNMB, HYAL1, PDCD1LG2, MMP1, IL15RA, UGDH, PLCG2, FUT3, MAPKAPK2, S100A16, ADAM22, TGFBR3, OLA1, CD274, CSF2RB, UXS1, BST1, TAPBP
